Gene lists read by software from the paper's tables and supplementary files (Rummagene). Names were converted to human gene symbols, whatever the organism studied; row order is not kept.

Genes (6): AKR1C3, CBR1, AKR1A1, CBR3, ACTB, AKR7A2
Column: v1.xml-Table_I-Gene

Genes (5): AKR1A1, AKR7A2, CBR1, CBR3, AKR1C3
Column: v1.xml-Table_II-Unnamed_0; v1.xml-Table_III-Unnamed_0; v1.xml-Table_IV-Unnamed_0

Paper: PMC4065192
